Paper: PMC12866827
Source: Rummagene, which extracts columns of genes from supplementary tables. Genes are given as human symbols even where the study used another organism, and not in the table's order.

Column: ADVS-13-e12563-s001.docx-3-Target_name
Genes (10): AKT1, GRB2, HSP90AA1, PIK3CA, PIK3CB, PIK3CD, PIK3R1, SRC, STAT3, TP53

Column: ADVS-13-e12563-s001.docx-5-Target_gene
Genes (6): ABCB1, AKT1, PIK3CA, PIK3R1, SRC, TP53

Column: ADVS-13-e12563-s001.docx-18-Gene
Genes (8): ABCB1, CD86, FOLR1, FOLR2, GAPDH, IL10, IL6, MRC1
